Paper: PMC8651577
Source: Rummagene, which extracts columns of genes from supplementary tables. Genes are given as human symbols even where the study used another organism, and not in the table's order.

Column: 40211_2021_Article_389.nxml--Diagnose
Caption: Wie in Tab. **5**F0F1F2F3F4F5F6F8F9
Genes (6): ATP5PF, F2, F3, F5, F8, F9
